Gene lists read by software from the paper's tables and supplementary files (Rummagene). Names were converted to human gene symbols, whatever the organism studied; row order is not kept.

Genes (5): CCR3, KDR, SELP, TLR3, VEGFA
Column: CG-15-266.pdf-0-Unnamed_0

Paper: PMC4133950
